Paper: PMC9279601
Source: Rummagene, which extracts columns of genes from supplementary tables. Genes are given as human symbols even where the study used another organism, and not in the table's order.

Column: JCMM-26-4101-s007.xlsx-Sheet1-Unnamed_4; JCMM-26-4101-s004.xlsx-Sheet1-Unnamed_1; JCMM-26-4101-s001.xlsx-Sheet1-Table_S10_Diversity_of_HLA_gene_expression_between_healthy_and_DCM_samples
Caption: As expected, the two subtypes demonstrated very distinct autophagy‐mediated immune characteristic (Figure 5, Table **S13**)  Table S13  Click here for additional data file
Genes (19): HLA-A HLA-B HLA-C HLA-DMA HLA-DMB HLA-DOA HLA-DOB HLA-DPA1 HLA-DPB1 HLA-DQA1 HLA-DQA2 HLA-DQB1 HLA-DQB2 HLA-DRA HLA-DRB1 HLA-DRB5 HLA-E HLA-F HLA-G

Column: JCMM-26-4101-s008.xlsx-Sheet1-Table_S3_Expression_diversity_of_autophagy_regulators
Caption: significantly induced in DCM samples, while the rest were significantly suppressed (Figure 1A‐C, Table **S3**)  Table S3  Click here for additional data file
Genes (201): AMBRA1 APOL1 ARNT ARSA ARSB ATF4 ATF6 ATG10 ATG12 ATG16L1 ATG16L2 ATG2A ATG2B ATG3 ATG4A ATG4B ATG4C ATG4D ATG5 ATG7 ATG9A ATG9B ATIC BAG1 BAG3 BAK1 BAX BCL2 BCL2L1 BECN1 BID BIRC5 BIRC6 BNIP1 BNIP3 BNIP3L CALCOCO2 CAMKK2 CANX CAPN1 CAPN10 CAPN2 CAPNS1 CASP1 CASP3 CASP4 CASP8 CCL2 CCR2 CD46 CDKN1A CDKN1B CDKN2A CFLAR CHMP2B CHMP4B CLN3 CTSB CTSD CX3CL1 CXCR4 DAPK1 DAPK2 DDIT3 DIRAS3 DLC1 DNAJB1 DNAJB9 DRAM1 EDEM1 EEF2 EEF2K EGFR EIF2AK2 EIF2AK3 EIF2S1 EIF4EBP1 EIF4G1 ERBB2 ERN1 FADD FAS FKBP1A FKBP1B FOS FOXO1 FOXO3 GAA GABARAP GABARAPL1 GABARAPL2 GAPDH GNAI3 GOPC GRID1 HDAC1 HDAC6 HGS HIF1A HSP90AB1 HSPA5 HSPA8 HSPB8 IKBKB ITGA3 ITGA6 ITGB1 ITGB4 ITPR1 KIF5B KLHL24 LAMP1 LAMP2 MAP1LC3A MAP1LC3B MAP1LC3C MAP2K7 MAPK1 MAPK3 MAPK8 MAPK8IP1 MAPK9 MBTPS2 MLST8 MTMR14 MTOR MYC NAF1 NAMPT NBR1 NCKAP1 NFE2L2 NFKB1 NLRC4 NPC1 NRG1 NRG2 NRG3 P4HB PARP1 PEA15 PELP1 PEX14 PEX3 PIK3C3 PIK3R4 PINK1 PPP1R15A PRKAB1 PRKAR1A PRKCD PRKCQ PTEN RAB11A RAB1A RAB24 RAB33B RAB5A RAB7A RAC1 RAF1 RB1 RB1CC1 RELA RGS19 RHEB RPS6KB1 RPTOR SAR1A SERPINA1 SESN2 SH3GLB1 SIRT1 SIRT2 SPHK1 SPNS1 SQSTM1 ST13 STK11 TBK1 TM9SF1 TMEM74 TNFSF10 TP53 TP53INP2 TP63 TSC1 TSC2 TUSC1 ULK1 ULK2 ULK3 USP10 UVRAG VAMP3 VEGFA WDFY3 WDR45 WIPI1 WIPI2 ZFYVE1

Column: JCMM-26-4101-s020.xlsx-Sheet1-Table_S7_Correlations_between_autophagy_regulators_and_immunocytes; JCMM-26-4101-s004.xlsx-Sheet1-Table_S11_Correlations_between_autophagy_regulators_and_HLA_genes; JCMM-26-4101-s015.xlsx-Signature_Coef_min-Table_S4_The_LASSO_regression_coefficient_of_DCM-related_autophagy_genes; JCMM-26-4101-s018.xlsx-Sheet1-Table_S9_Correlations_between_autophagy_regulators_and_immune_reaction_gene-sets
Caption: Correlation analysis showed autophagy genes were closely related to many immunocytes (Figure 3D, Table **S7**)  Table S7  Click here for additional data file
Genes (13): BCL2L1 BID CALCOCO2 CASP1 CCL2 CX3CL1 CXCR4 EIF4EBP1 GRID1 NAMPT NLRC4 NRG1 TP63
